Paper: PMC9684507
Source: Rummagene, which extracts columns of genes from supplementary tables. Genes are given as human symbols even where the study used another organism, and not in the table's order.

Column: 41467_2022_34917_MOESM10_ESM.xlsx-Figure_5d-Unnamed_1
Genes (1160): AARS1, AARS2, ABCA12, ABCC6, ABLIM2, ACAP1, ACOT11, ACOT13, ACOX2, ACSF3, ACSS2, ACTC1, ADAD2, ADAM21, ADAMTS17, ADAMTSL5, ADAP2, ADAT2, ADCY8, ADGRE5, ADGRF3, ADGRG5, ADORA1, ADPRHL1, ADRA1B, ADRA2B, ADSS1, AFAP1L1, AFG1L, AGL, AGPAT4, AGRP, AHNAK2, AKAIN1, AKAP12, AKAP14, AKR1B10, AKR7L, ALDH1L1, ALDH3A1, ALDH8A1, ALDOC, ALKAL1, ALKBH7, ALLC, AMN, AMPD1, AMT, ANGPT1, ANK2, ANKDD1B, ANKHD1-EIF4EBP3, ANKK1, ANKMY1, ANKRD1, ANKRD33, ANKRD34B, ANKS1B, ANKUB1, ANXA3, APLNR, AQP11, ARHGAP11A, ARHGAP19, ARHGAP36, ARHGAP9, ARID3C, ARID5A, ARL14, ARL4C, ARL6, ARMC12, ARMH3, ARX, ASB11, ASB13, ASB16, ASCL5, ATP12A, ATP1A2, ATP23, ATP2A2, ATP5F1D, ATRIP, AURKB, AVPI1, AVPR1A, AVPR1B, AXIN2, B3GNT4, B3GNT6, BAAT, BAIAP2L2, BCL2A1, BCL6, BDKRB2, BEND5, BEST2, BFSP1, BICDL2, BIK, BIRC5, BKGD, BLID, BLM, BLNK, BMP10, BOLA3, BRF2, BRI3BP, BRINP1, BRIP1, BRSK1, BTBD8, BTN3A3, C10orf71, C11orf21, C11orf87, C11orf91, C11orf98, C12orf60, C15orf61, C18orf32, C18orf54, C1QL2, C1QTNF2, C1orf162, C2CD4D, C2orf92, C4orf33, C5orf34, C5orf47, C6orf132, C6orf163, C6orf52, C7orf57, C8G, C8orf44-SGK3, C8orf48, C8orf58, C8orf89, C9, C9orf43, CABYR, CACNA1C, CACNA1F, CACNA1S, CALCB, CALCOCO2, CALCRL, CALHM5, CALN1, CAND2, CAPN14, CARD14, CAV3, CAVIN3, CAVIN4, CBY3, CCDC102B, CCDC106, CCDC110, CCDC120, CCDC141, CCDC148, CCDC150, CCDC169, CCDC171, CCDC178, CCDC183, CCDC190, CCDC7, CCDC9B, CCNA1, CCNB2, CCNB3, CCNO, CD3D, CD70, CD74, CD79A, CD8A, CD8B, CD93, CDC20B, CDC45, CDC6, CDCA8, CDH23, CDH5, CDHR4, CDIP1, CDK1, CDK5, CDKN1C, CDON, CDT1, CELF6, CEMP1, CEND1, CENPA, CENPK, CENPO, CENPV, CENPVL3, CENPW, CEP131, CEP15, CEP162, CEP20, CEP55, CEP72, CFAP157, CFAP410, CFAP45, CFAP52, CGNL1, CHAC1, CHCHD6, CHI3L2, CHIC1, CHIT1, CHN2, CHRNA5, CHRND, CIDEC, CIP2A, CKLF, CLCN1, CLCNKA, CLDN1, CLEC18B, CLEC18C, CMTM8, CMYA5, CNBP, CNFN, CNGA1, CNKSR1, CNOT12, CNR2, COL20A1, COL21A1, COMP, COQ7, CPA1, CPED1, CPLX3, CPO, CR1L, CRB2, CRIP2, CRX, CSDC2, CSGALNACT1, CSMD3, CSRP1, CSTA, CTAGE1, CTC1, CTNND1, CUTC, CXCR5, CYB5R4, CYP11A1, CYP17A1, CYP2C8, CYP2E1, CYP7A1, CYS1, CYSLTR1, CYSRT1, DAND5, DAO, DCAF4, DENND2D, DEPDC1, DGKK, DGKQ, DHH, DHODH, DHRS12, DHRS2, DIPK1B, DIRAS2, DKK4, DLGAP5, DLX4, DMAP1, DMGDH, DMRT2, DNAAF19, DNAH2, DNAJB4, DOK7, DOLK, DPEP1, DPEP2, DPP7, DPPA4, DRC1, DRP2, DSN1, DTL, DTNA, DUOX1, DUOX2, DUOXA1, DUSP26, DUSP9, DYSF, EEF1AKMT2, EEF1AKMT4, EFCAB10, EFCAB11, EFCAB5, EFHC2, EFNA3, EGFR, ELOVL3, ENG, ENKUR, ENPP5, EOMES, EPHA3, EPHX4, ERCC2, ERCC6L, ERICH4, ERICH5, ERRFI1, ESPNL, ETNPPL, EVC2, EXD1, EXO1, EXO5, EXOG, F12, FAAH, FABP5, FAM107A, FAM111B, FAM124A, FAM133A, FAM161B, FAM162B, FAM169A, FAM187B, FAM221A, FAM221B, FAM47E, FAM78B, FAM86B1, FAM86B2, FAM90A1, FANCD2, FANCI, FBF1, FBXO16, FBXO40, FCGBP, FCHO1, FCHSD1, FCRLA, FERMT1, FERRY3, FGF10, FGF11, FGF12, FGF18, FGF5, FGF8, FGFBP2, FGFBP3, FGGY, FGR, FHIT, FHL2, FIBIN, FIGN, FIGNL1, FILIP1, FKBP5, FN3K, FNDC10, FOXA2, FOXD3, FOXD4L1, FOXF2, FOXH1, FOXJ1, FOXP3, FPGT-TNNI3K, FRMPD1, FRMPD4, FRY, FSD1, FSIP2, FUNDC1, FUT1, FUT6, FXYD3, FYB2, FZD9, GABRA4, GABRD, GADD45A, GAL3ST3, GAL3ST4, GALNT14, GALNT15, GAS2, GATM, GBGT1, GCKR, GCM1, GCNT4, GDNF, GFAP, GGTA1, GIP, GIPR, GJA1, GJA4, GJA5, GJD2, GLDC, GLIPR1L2, GLIPR2, GMPR, GNAT1, GNG7, GNRH2, GOLGA6A, GOLGA6C, GOLGA8S, GOLPH3L, GPC5, GPD1, GPI, GPR132, GPR143, GPR150, GPR162, GPR183, GPR19, GPR22, GPR65, GPR85, GPR87, GPRC5B, GPRC5D, GPSM1, GRHL3, GRIN2C, GRIP2, GRK5, GRM6, GRM8, GRTP1, GSTT2, GTF2IRD1, GTPBP2, GUCY2C, GYG2, GZMM, H1-3, H1-4, H1-6, H2AC11, H2AC13, H2AC14, H2AC15, H2AC21, H2AC6, H2BC11, H2BC13, H2BC14, H2BC26, H3-5, H3C10, H3C11, H3C13, H4C1, H4C16, H4C2, H4C5, H4C8, HACD4, HAPLN2, HDAC9, HDHD5, HEMGN, HEMK2, HEPACAM2, HERC5, HES7, HEYL, HFM1, HIF3A, HIGD1B, HJURP, HJV, HLF, HMBS, HMGCLL1, HMX3, HNMT, HOXC10, HOXC13, HOXD13, HOXD8, HPCA, HPGDS, HPR, HR, HRH4, HSD17B11, HSD3B7, HSPB2, HSPB3, HSPB7, HSPE1-MOB4, HTR2A, HTR3B, HTR6, HYDIN, IAH1, ICOSLG, IDO2, IFI30, IFI35, IFI44, IFT172, IGFALS, IGFL2, IGSF11, IGSF22, IGSF5, IKBIP, IKZF2, IL13, IL19, IL2RA, IL4I1, IL7, INHBC, INPP5J, INSC, INSL5, INSYN2B, IQGAP3, IRAG2, IRAK1BP1, IRS2, IRS4, ITPKA, IVNS1ABP, IZUMO4, JAKMIP2, JAKMIP3, JCHAIN, JPH2, KANK1, KCNA4, KCNIP4, KCNJ1, KCNJ11, KCNJ8, KCNK10, KCNMB2, KCNQ1, KGD4, KIAA1210, KIAA2012, KIF14, KIF18A, KIF19, KIF2C, KLF14, KLF15, KLHL10, KLHL13, KLHL3, KLHL31, KLHL34, KNL1, KRR1, KRT222, KRTAP10-6, KRTAP5-7, KY, KYAT1, LAMP3, LBX1, LBX2, LDB2, LDLRAD4, LEF1, LEFTY1, LFNG, LGI3, LHX3, LHX4, LIMS2, LINGO2, LINGO4, LIPG, LITAF, LMAN1L, LMOD3, LMTK1, LMTK3, LMX1B, LNX1, LOXL4, LPAR4, LRAT, LRATD1, LRIT3, LRRC10B, LRRC14B, LRRC20, LRRC45, LRRC4B, LRRC55, LRRC7, LRRC74B, LRRCC1, LRRFIP1, LRRN3, LSMEM1, LSMEM2, LYPD6B, MAFF, MAGOHB, MAL2, MANEAL, MANSC4, MAP1LC3B2, MAP2K1, MAP3K19, MAP4K2, MBOAT1, MCHR2, MCIDAS, MCM5, MCOLN3, MED30, MEIG1, MEOX1, MEP1B, METAP1D, METTL8, MGAM, MGAT4C, MIA, MIF4GD, MINDY1, MIP, MKI67, MLIP, MLXIPL, MMACHC, MMD2, MPC1, MPP1, MRC1, MRGPRF, MRPL16, MSANTD1, MSX2, MTBP, MTNR1A, MUC19, MUC20, MX1, MYBL2, MYF6, MYH6, MYH7B, MYO1A, MYOM1, NACAD, NAT1, NCAPG2, NCF1, NCKIPSD, NCOA5, NDC80, NDUFC2, NECAB1, NEIL3, NEK11, NET1, NEURL1, NEURL3, NEUROG2, NEXN, NFIC, NHLH2, NHLRC1, NIPAL4, NKAIN4, NKD1, NKPD1, NKX2-4, NKX6-1, NKX6-2, NLE1, NLRC4, NLRP1, NLRP12, NMB, NOB1, NOD1, NOX4, NPAS4, NPB, NPC1L1, NPIPB11, NPIPB6, NPRL2, NR0B1, NR4A1, NRAP, NRIP2, NSUN4, NTF4, NUBP1, NUDT10, NUDT7, NUGGC, NUP35, NUTM2E, NXNL1, OAZ3, OBSCN, OLIG1, OPHN1, OPN1SW, OPRD1, OR2W3, OR5B2, ORC5, OSBPL5, OSBPL7, OTP, OVOL2, OXCT2, P2RX1, P2RY14, P4HA1, PAG1, PALM2AKAP2, PAPPA2, PAQR9, PARP2, PARPBP, PATL2, PAX1, PAX2, PBK, PCARE, PCDHB4, PCDHB7, PCGF3, PCLAF, PDCD2L, PDE1A, PDE3B, PDE7B, PDE9A, PECR, PER1, PFKM, PGBD4, PGC, PHACTR3, PIGA, PIR, PKDREJ, PLA2G4B, PLA2G5, PLA2G6, PLCB2, PLCXD3, PLEKHA2, PLIN4, PLK1, PLK4, PLPP7, PMAIP1, PMEL, PNMA3, PNMA8B, POC5, POFUT3, POLM, POLR3B, POLR3K, POT1, PPFIA3, PPFIA4, PPP1R12B, PPP1R1C, PRDM13, PRDM16, PREX2, PRKAG3, PRKCG, PRKN, PROSER3, PRPH2, PRPS1L1, PRR36, PRSS41, PRTFDC1, PRUNE1, PSPN, PTF1A, PTGIS, PTX4, PXT1, QPCT, RAB17, RAB27B, RAB40A, RAB42, RAB7B, RABL3, RAD51, RAD51AP1, RAD51D, RAET1G, RAET1L, RAPGEF3, RAPGEF4, RARB, RASA3, RASL10A, RASSF9, RAX, RBL1, RBM46, RBP5, RCHY1, RD3L, RELL2, REM2, RFC3, RFPL1, RGL3, RGN, RGS4, RGSL1, RHEBL1, RHOV, RIC3, RIMS1, RIPPLY3, RNASE13, RNASE7, RNF182, RNF207, RNF32, RNF34, RNFT2, ROBO2, ROPN1L, RORC, RPA4, RPL22L1, RPS10-NUDT3, RPS6KL1, RRM2, RRP15, RSAD2, RTL9, RUMY4, RXRG, S1PR1, S1PR3, SACK1B, SAMD10, SAMD9, SAMD9L, SARS2, SAT2, SATL1, SAXO1, SBK3, SCN1A, SCN2B, SCNN1G, SCRG1, SEMA3A, SEMA3E, SEMA4A, SEMA6B, SEPTIN4, SERPINB9, SERPINC1, SERTM2, SETD4, SFPQ, SFRP4, SFRP5, SFTPD, SGCD, SGK2, SH2B2, SH3BP1, SH3RF2, SHC4, SHH, SHISA8, SHISAL2A, SIDT1, SLC13A5, SLC18B1, SLC19A1, SLC1A3, SLC20A2, SLC22A13, SLC24A1, SLC24A4, SLC25A18, SLC25A4, SLC25A42, SLC28A3, SLC2A5, SLC35D2, SLC35G1, SLC37A2, SLC39A14, SLC3A1, SLC41A2, SLC44A5, SLC51B, SLC5A1, SLC6A2, SLC6A6, SLC9A5, SLC9B1, SLCO2A1, SLCO6A1, SLFN12L, SLITRK6, SMIM10, SMYD1, SNRPD1, SNX10, SORL1, SOWAHA, SOWAHD, SOX3, SP110, SP5, SPA17, SPACDR, SPATA21, SPATA24, SPATA6, SPATS1, SPC25, SPDYA, SPDYE10, SPDYE5, SPEF2, SPIN2A, SPON1, SPOP, SPTBN4, SPTLC3, SRD5A2, SRD5A3, SRL, SRSF8, SSBP1, ST6GALNAC4, STAG3, STAMBPL1, STARD13, STAT4, STPG4, SULT1A1, SULT4A1, SULT6B1, SUV39H1, SV2C, SYCE1L, SYNGR1, SYNGR3, SYT4, TAFA3, TAP1, TAS1R1, TBC1D25, TBC1D32, TBX19, TBXA2R, TCAF2, TCAP, TCF15, TCF21, TCF4, TCIM, TCIRG1, TEDC2, TENM4, TESMIN, TEX15, TEX9, TGFBR3L, THSD1, TIAM2, TICAM1, TICRR, TIFA, TIGD4, TIPE3, TKTL2, TLE1, TLR2, TLX3, TM4SF1, TM6SF2, TMCO2, TMCO6, TMEM100, TMEM125, TMEM132E, TMEM139, TMEM141, TMEM143, TMEM161A, TMEM169, TMEM171, TMEM177, TMEM178B, TMEM184A, TMEM204, TMEM217, TMEM223, TMEM229B, TMEM35B, TMEM50B, TMEM51, TMEM53, TMEM71, TMEM74, TMIE, TMPRSS12, TNFRSF19, TNFRSF25, TNFSF12, TNFSF13B, TNNI3, TNS1, TOM1L1, TOX, TP73, TPD52, TRABD, TRAM1L1, TRIM54, TRIM58, TRIM59, TRIM6, TRIM69, TRPM4, TRPM5, TRPV3, TSACC, TSEN2, TSLP, TSPAN1, TSSK3, TTC23, TTC27, TTC36, TTC4, TTLL1, TTYH2, TUBA1A, TUBA4B, TUBB2B, TUBB3, TUBE1, TUBG2, TXLNB, TZMP1, UBE2C, UBQLNL, UBXN10, UBXN11, UCHL3, UCN, UNC13D, UPP2, USP28, USP50, VCF2, VCX3B, VENTX, VEPH1, VN1R2, VPS50, VSTM2B, VSTM4, WAS, WDR18, WDR86, WDR89, WNT3, WNT3A, WNT8A, XIRP2, XYLT2, YAE1, YIF1B, YIPF7, ZAR1, ZC3H10, ZC3H11D, ZCCHC12, ZDHHC15, ZDHHC19, ZDHHC21, ZFAND1, ZFP64, ZFP69, ZKSCAN4, ZMYND15, ZNF112, ZNF135, ZNF157, ZNF169, ZNF19, ZNF214, ZNF235, ZNF296, ZNF467, ZNF483, ZNF501, ZNF519, ZNF571, ZNF587, ZNF628, ZNF691, ZNF784, ZNF839, ZNF844, ZNF879, ZNF883, ZSCAN10, ZSCAN23, ZWINT
